Gene lists read by software from the paper's tables and supplementary files (Rummagene). Names were converted to human gene symbols, whatever the organism studied; row order is not kept.

Genes (9): NECTIN3 CTLA4 BTLA CD86 SELPLG NECTIN2 CD200R1 TIGIT PDCD1LG2
Column: fimmu-12-645699.nxml--ICP_receptor
Caption: first provide mechanistic information for eight ICPs that have been exploited as therapeutic targets. **Table 2**  Receptors and ligands of immune checkpoints (ICPs)PD-L1CD80HVEMPVRVSIG-3Gal-9MHC class IICD200

Genes (5): CD200 PVR CD80 CD274 TNFRSF14
Column: fimmu-12-645699.nxml--ICP_ligand

Paper: PMC8097144
